Source: Rummagene, which extracts columns of genes from supplementary tables. Genes are given as human symbols even where the study used another organism, and not in the table's order.

Genes (6): CD33, XDH, FBXO32, NOX4, CYBB, NOX1
Column: 13539_2013_Article_116.nxml--Gene
Caption: core units of NADPH oxidase in the heart muscle samples except for NOX2 (Table **3**)  Gene and protein expression dataMURF-1MAFbxNOX1NOX2NOX4P67P40CuZn SODMn SODXDHProtein expressionp47phox

Paper: PMC3830009
